Paper: PMC3292850
Source: Rummagene, which extracts columns of genes from supplementary tables. Genes are given as human symbols even where the study used another organism, and not in the table's order.

Column: bcbcr-6-2012-047s1.xlsx-Sheet1-Unnamed_5; bcbcr-6-2012-047s1.xlsx-Sheet1-Unnamed_10
Caption: expression data comparing breast cancer patients treated with tamoxifen to controls are presented in **Table A**  List and estimates of P-values for the test and validation data sets, and GO information for all the 110 of all the 110 genes containing SNPs associated with risk for breast cancer, provided as supplementary material. Estimates of P-values are based on comparing ER+ patients treated with tamoxifen to ER+ patients not treated with tamoxifen
Genes (110): IKBKB SORBS1 MSH2 THEMIS2 CASP8 MGMT GPX4 ATM LSM3 ADH1B TRIM45 ATR ERBB4 FGF14 SLC25A24 PPP2R2B PMS1 CDC37L1 SKAP2 SLC25A21 SLC4A7 RAD51B CDK6 MSH6 WWOX CHEK1 XRCC2 APEX1 XPA FGFR2 RNF146 COMT ADH1C PGR FYN ICAM1 MYCL ESR1 RAD51 DNMT3A CHEK2 TOX3 MAST2 MYO10 FHOD3 TNNT3 FBN1 TMEM43 ECHDC1 ERCC5 GRIK1 NTM FOXM1 RELN FANCA ZFYVE21 FBXL7 ERBB2 IGF1R MAP3K1 TGFB1 ASIC2 IGFBP3 PRDM2 STT3A ALPL CERT1 MAN2C1 CNTNAP2 NECAB2 EHMT2 ERCC6 PRKDC SOD2 DCLRE1C XRCC1 CCND1 MSH3 CSTF1 LSP1 TPD52 ICAM5 KCNJ6 RPA2 XRCC4 DMBT1 MCC EHMT1 BTNL8 SNRPB ABCC4 XRCC5 RB1 SUV39H2 IGF1 AACS SULT1E1 CDKN1B BLM MMP8 TRIT1 CAMK1D CDKN2A FRMD4A NUMA1 CDKN1A COL1A1 RPA1 CCNE1 FXR2

Column: bcbcr-6-2012-047.nxml--Gene_name
Caption: most significant P-values and those replicated in multiple independent studies (see Table 1 and **Table 2**)  List of genes and SNPs associated with risk for breast cancer, replicated in multiple independent studies, and estimates of P-values for the SNP-containing genes which responded to tamoxifen treatment, in the test and validation data setsADH1BCASP8CDKN1BCDKN2ACOMTEHMT1ICAM5IGBP3LSP1MAP3K1PGRRB1RELNSOD2SORBS1TGFB1ESR1SLC4A7TOX3
Genes (18): CDKN1B TOX3 SORBS1 LSP1 ICAM5 RB1 CDKN2A CASP8 PGR SOD2 EHMT1 RELN ADH1B COMT TGFB1 MAP3K1 ESR1 SLC4A7
